Source: Rummagene, which extracts columns of genes from supplementary tables. Genes are given as human symbols even where the study used another organism, and not in the table's order.

Genes (5): CD244, CD6, DNER, FGF21, KITLG
Column: v1.xml-TABLE_2-HDV-HCC_vs_HBV-HCC

Genes (7): IL10, IL2, LIF, OSM, S100A12, SLAMF1, VEGFA
Column: v1.xml-TABLE_2-HDV-HCC_vs_HDV_non-HCC

Genes (5): CDCP1, CXCL5, FGF5, IL20RA, LIFR
Column: v1.xml-TABLE_2-HBV-HCC_vs_HBV_non-HCC

Genes (8): ARTN, CD274, CD5, FGF5, IL10RB, IL17A, KITLG, SLAMF1
Column: v1.xml-TABLE_2-HDV_non-HCC_vs_HBV_non-HCC

Genes (8): CCL28, CD244, CD6, GDNF, HGF, IL13, LIFR, TSLP
Column: v1.xml-TABLE_2-Unnamed_4

Genes (7): CCL11, CCL20, CCL25, IL15RA, IL18R1, IL20RA, MMP10
Column: v1.xml-TABLE_2-Unnamed_5

Genes (18): ARTN, CCL11, CCL20, CD244, CD274, CD8A, CXCL6, FGF5, GDNF, HGF, IL10RB, IL13, IL17A, IL18R1, LIFR, MMP10, TNFRSF11B, TSLP
Column: v1.xml-TABLE_2-Unnamed_6

Genes (10): CCL25, CSF1, FGF21, IL20RA, IL2RB, IL33, IL6, KITLG, PA2G4, SLAMF1
Column: v1.xml-TABLE_2-Unnamed_7

Genes (9): CCL19, CD40, CD5, CDCP1, IL10RA, IL15RA, IL17C, TNF, TNFSF14
Column: v1.xml-TABLE_2-Unnamed_8

Genes (11): ARTN, CCL11, CCL19, CCL25, CD274, CD6, CD8A, CXCL6, IL10, LIFR, TNF
Column: v1.xml-TABLE_2-Unnamed_11

Genes (23): ARTN, CCL11, CCL20, CCL25, CCL28, CD244, CD274, CD5, CD6, FGF5, GDNF, HGF, IL10RB, IL13, IL15RA, IL17A, IL18R1, IL20RA, KITLG, LIFR, MMP10, SLAMF1, TSLP
Column: v1.xml-TABLE_3A-SIM

Genes (37): ARTN, CCL11, CCL19, CCL20, CCL25, CD244, CD274, CD40, CD5, CD8A, CDCP1, CSF1, CXCL6, FGF21, FGF5, GDNF, HGF, IL10RA, IL10RB, IL13, IL15RA, IL17A, IL17C, IL18R1, IL20RA, IL2RB, IL33, IL6, KITLG, LIFR, MMP10, PA2G4, SLAMF1, TNF, TNFRSF11B, TNFSF14, TSLP
Column: v1.xml-TABLE_3B-SIM

Genes (17): CD244, CD6, CDCP1, CXCL5, DNER, FGF21, FGF5, IL10, IL2, IL20RA, KITLG, LIF, LIFR, OSM, S100A12, SLAMF1, VEGFA
Column: v1.xml-TABLE_3C-SIM

Paper: PMC13682802
